Paper: PMC10282036
Source: Rummagene, which extracts columns of genes from supplementary tables. Genes are given as human symbols even where the study used another organism, and not in the table's order.

Column: 41467_2023_39136_MOESM3_ESM.xlsx-Supplementary_Data_6-Unnamed_3
Caption: An overview of this study is presented in Fig. **1**  Supplementary Data 1-9
Genes (85): A4GALT, ACO1, AFF1, AGPAT3, ANKRD30A, AOC1, BANP, BCKDHB, CD34, CDH3, CDKN1A, CDKN2C, CEP120, CHAT, CHRNB1, CLMP, CNGA1, CNTRL, DCAF12, DGKQ, DOCK3, EFHD1, ELOVL5, ERMARD, ETV1, FAM177A1, FRS2, FST, GPR157, GPR161, GRB10, GRK5, HSF2, HSF2BP, IGF1R, IL33, ITPK1, KANSL1, KCNA2, KCNMB3, L3MBTL3, LDLRAD4, LRBA, MAP4K4, MTNR1A, MYO5C, NANP, NOSIP, NR5A2, NSUN4, NUFIP2, OCIAD1, PCM1, PDZRN3, PEBP4, PPL, PPP2R1B, PRKG1, PROSER3, PWWP2A, RBM20, RCCD1, RREB1, SH3RF1, SHROOM3, SIK2, SLC35E3, SMAD2, SORBS2, STPG1, SWAP70, TASOR2, TCEA2, TCF25, TMEM18, TMEM219, TSEN15, VMP1, VRK2, WNT4, ZBTB35, ZNF18, ZNF420, ZSWIM2, ZSWIM3
